Gene lists read by software from the paper's tables and supplementary files (Rummagene). Names were converted to human gene symbols, whatever the organism studied; row order is not kept.

Genes (10): HIF1AN DKK1 SMAD2 HDAC4 PTEN SMAD6 ATF3 BMP3 HMGA2 SMURF2
Column: v1.xml-Table_1-miRNAtarget

Genes (22): FOXO1 NKIRAS2 GDF5 GPNMB BMPR1B BMP2 DLX5 DLX2 BGN DHRS3 YWHAZ RHOC RUNX3 IL6 WNT5A BMP10 WNT3A HMGB1 HMGA2 ELK1 BMP6 GLS
Column: v1.xml-Table_2-miRNA_target

Paper: PMC8019264
